Paper: PMC9168431
Gene lists read by software from the paper's tables and supplementary files (Rummagene). Names were converted to human gene symbols, whatever the organism studied; row order is not kept.

Column: Table4.XLSX-Sheet1-ABCB1
Caption: Click here for additional data file
Genes (41): AKR1B1, NOS2, ALDH2, CASP3, CA2, BIRC5, PARP1, VEGFA, GSK3B, ACADM, HIF1A, MMP9, MAPK1, MMP2, ESR1, UGT1A1, FOS, ACHE, NQO1, TNF, TIMP2, BAD, HMOX1, GPT, BAX, NFKBIA, CYP19A1, AKT1, CBR1, TOP1, PRKCD, PTGS2, TLR4, MAPK3, PPARG, RELA, MAPK8, NOS3, AR, BCL2, CASP8

Column: Table5.XLSX-Sheet1-Entity_1
Caption: Click here for additional data file
Genes (59): PPARG, ENTPD5, NOS2, HMOX1, HSP90AA1, NFKBIA, HMOX2, CYP19A1, TNF, LAMB1, AIFM1, NOS3, TMBIM6, SFPQ, RELA, ACADM, MMP9, REL, CAMKK1, CASP8, TIMP2, AR, CASP3, MAP2K2, PARP1, TOP1MT, TOP1, ABCB1, MAPK3, VEGFA, ACTN4, ATF2, MAPK1, NQO1, BCL2L1, GSK3B, BAX, ESR1, HIF1A, MAPK8, FOS, MMP2, BID, BIRC5, PTGS2, BAD, SIRT3, BCL2L11, PHLPP1, BCL2, PRKCD, TLR4, CBR1, AKT1, ALDH2, CA2, FAS, JUN, AKR1B1

Column: Table5.XLSX-Sheet1-Entity_2
Caption: Click here for additional data file
Genes (54): TMBIM6, RELA, BIRC5, PPARG, NQO1, NOS2, MAP2K2, TOP1, CBR1, SIRT3, TNF, PTGS2, PARP1, BID, ABCB1, TLR4, ESR1, CASP3, NOS3, CAMKK1, ACADM, CA2, ACTN4, GPT, MMP2, MMP9, ACHE, ENTPD5, JUN, VEGFA, ALDH2, AR, REL, FAS, PRKCD, HMOX1, LAMB1, BCL2L1, CASP8, AKT1, FOS, NFKBIA, AKR1B1, TIMP2, BCL2, UGT1A1, HIF1A, MAPK3, CYP19A1, MAPK8, GSK3B, BAX, BAD, MAPK1

Column: Table3.XLSX-Sheet1-gene
Caption: Click here for additional data file
Genes (335): FBN2, PLAU, SRD5A2, PTPN1, PTGS2, PPARGC1A, NOX4, HAS1, GCLC, TNNT2, SATB2, UBB, NOS1, ACADM, GSR, LIMK2, RAD23B, IKBKB, PFKP, CDK5, LDHA, SOD1, CA7, PRKCG, FASLG, DUSP3, NADK, VEGFA, SIRT1, TP53, CASP3, AKT1, PLOD3, CD40LG, OPRK1, CREB1, TRIM21, ICAM1, TXN, ACE2, AURKB, ACOX1, EGF, KISS1R, PRKCB, SQSTM1, CUL1, FBN1, HTR2C, RUVBL1, EIF2S1, TERT, MGAM, CYP7A1, ERCC4, PTGER1, GDNF, CCNT1, ADH6, CA12, PABPC1, MAOB, ADORA1, RUNX1T1, ALDH1A2, HSD17B2, SQLE, RHOQ, LTB4R, ADORA2A, ITGA2B, MID1, PRKACA, F7, MMP9, AHR, GTF2B, TH, ITGB6, IL1A, MT-CO2, HSPB1, CYGB, MTOR, SLC29A1, CAT, FYN, HK1, UGT1A7, SLC2A1, EIF4EBP1, DSG3, CA2, IFNG, PPARA, TIMP1, USP19, VCP, CDK5R1, TBX1, CHAT, GZMK, GPT, TYR, NDC80, PTPRS, CASP8, ADSL, ITGB1, PRKCA, VWF, MB, GSTP1, CASP9, IGF1, RPA3, TTR, PPARG, IL2, DAP, FLNB, RELA, NSMCE2, UGT1A9, IL6, CCN2, CPT1A, PLAT, TOP1, FGF1, TNF, PDE4D, NQO2, PLIN2, HIF1A, BIRC5, BACE1, IL10RA, MAPK8, NQO1, PRKCE, PML, UGT1A3, CTNNB1, BACE2, ESR1, FBP1, SMARCA4, MERTK, GDPGP1, TPT1, ESRRB, COL3A1, CBR1, PGR, XDH, CA6, MIF, F9, NOS3, IFNB1, GPI, TNFAIP6, CSDE1, MT-CO3, MAPK9, GALM, IDE, STAT3, BCL2, UGT1A10, MS4A1, UGT1A8, SELP, SELPLG, ITGB3, TNNI3, RPS6KB1, CDKN1B, HTR2A, UGT1A1, BAD, ALDH2, MAPK1, ARHGEF12, ACTA2, NUP93, PDGFA, IGF1R, CLIC4, CDH1, TOP2A, RNF8, NFAT5, CDKN2AIP, JAK3, ANXA1, GPER1, MEPCE, PTGS1, SLC25A4, PPP1CB, BAX, ITGAV, ACACA, TYRP1, GSK3B, OPRM1, HMGCR, MYC, F2, CA4, CALM1, CIRBP, HNF1B, LDHB, FASN, INSR, CYP2E1, NOS2, PDK2, SUPT16H, PRKCZ, LEPR, CAPN9, SPEN, VRK2, EPHB2, IFNA1, CHEK2, CAMSAP2, RARA, AQP1, MT-CO1, GGH, NFKBIA, PDXK, TGFB1, ALOX12, SLC25A5, AR, ITGA5, UCP2, HSD17B1, TBXAS1, ESRRA, PON1, POLR2H, F10, UGT1A6, MMP2, TIMP2, PTGES, TNNC1, PGP, VEGFB, CYP19A1, EXOSC9, PARP1, SELL, TLR4, FES, LDLR, GADD45A, AKR1C3, PGAM1, CCNA2, HIBCH, VCAM1, EGFR, PRKCH, MCL1, CAMK2A, HMGB2, ACR, ABCB1, XIAP, JUN, ALB, AKR1B1, F2R, SLC6A2, ALK, PADI1, ACLY, DDX50, SOD3, MC1R, PIK3CA, IL1B, NFE2L2, PMP2, ITGB5, LIF, IL10, ACHE, MAOA, UBA52, NFKB1, SNX9, SLC5A2, FAS, CPSF3, DPYS, USH1C, ADRA2C, ALOX15, LYZ, KL, SYNCRIP, UAP1, ZNF692, MYO6, FOS, KPNB1, EGLN1, RPS27A, BMP4, CDK9, CDK2, HMOX1, ACACB, ALOX5, PFKFB3, SREBF1, AQP3, COL1A1, ESR2, PRKCD, MAPK3, UBC, VAV3, AGTR1, MEF2A, ABCG2
